Paper: PMC12296422
Source: Rummagene, which extracts columns of genes from supplementary tables. Genes are given as human symbols even where the study used another organism, and not in the table's order.

Column: mmc2.xlsx-Supplementary_Table_S1-Unnamed_0
Genes (38): CD38, SPN, F3, CD163, CXCR3, CXCR4, CD8A, FAS, CD33, CD86, CCR4, IL7R, PDCD1, LAG3, CD24, CCR5, CD274, NCAM1, CD4, CD40LG, CCR7, CXCR5, TNFRSF9, IL3RA, CD69, CTLA4, CD14, IL6R, PDCD1LG2, CCR2, CD2, CCR6, CD9, CD36, CD19, MRC1, CD27, THBD

Column: mmc3.xlsx-Sheet1-Significantly_upregulated_Genes_in_each_cell_label_based_on_thresholded_ADT_data
Genes (181): ITM2A, TRADD, TNFRSF25, CLN5, PLSCR3, SH3YL1, NOL7, PMAIP1, SERINC5, RPL3, SUSD3, CFAP97, PATJ, TCEA3, SVIP, ADPRM, HNRNPA0, ARID5B, SELENOM, MZT2A, EEF1G, MPHOSPH8, INPP4B, GIMAP1, CCR6, H1-3, BEX2, ZC3H12D, RPS24, STMN3, MAL, ATF7IP2, CFAP36, CSGALNACT1, PITPNA, CD69, TOMM7, NACA, RPL6, FCMR, CCDC66, EIF3H, ATP5PO, CORO1B, RHOH, PEBP1, CCR7, CAMK4, SNRPD2, TSHZ2, BCL2, TMEM238, RPS4X, P2RY10, LYAR, FAAH2, TLE5, OASL, RAB30, OCIAD2, SOS2, IL7R, MLLT3, SESN3, NAP1L1, DUSP16, RGS10, RPL27, BEX4, HEBP2, RPL17, COX7C, RPL27A, RPS25, FXYD5, SGTB, LIME1, ANP32B, CD40LG, TMEM243, CD5, TXK, ST13, MTRFR, COMMD6, CITED4, PSIP1, PLEKHA2, GIMAP5, PDCD5, LTB, C1QBP, IMPDH2, RPL23A, CMTM8, SECISBP2, RPL24, TBC1D4, GIMAP7, MAP3K4, UBE2B, HINT1, BEX3, TSTD1, CRIP2, PKIA, TPT1, CIRBP, RCAN3, HNRNPA1, SMDT1, CDKN1B, TOMM20, SF1, ICOS, IFITM1, TRABD2A, EEF1A1, RORA, HLA-F, UXT, ZFP36, RPL18A, HLA-A, RPL8, SOD1, GZMA, DIPK1A, NUDCD2, ATXN7L3B, RPS9, ETS1, MIF, EIF3G, RADX, MXI1, PIK3IP1, TCF7, SYNJ2, RPL35, SFXN1, SATB1, EVL, TRAT1, SEPTIN1, RBL1, SBDS, PPA1, BAX, HSPB1, NOSIP, SNF8, PNRC1, DDX18, KLRB1, CD28, RSL1D1, RPS7, SARAF, EZR, CD2, FLT3LG, RPLP0, RPS2, PDCD4, RPSA, GZMK, LETMD1, THEM4, MZT2B, TESPA1, AMBRA1, LY9, ARL14EP, LEF1, SSR2, MMP24OS, AP3M2, NECAP2, LEPROTL1, CD48

Column: mmc3.xlsx-Sheet1-Unnamed_1
Genes (299): SPOCK2, B2M, RPL7, EEF1B2, PRKCQ, ENC1, CTR9, AKT3, PRF1, RPL39, TMEM50A, PAM, GAPDH, RPS17, CD7, NLRC3, RPL32, RPL37A, RPL7A, MATK, CLEC2B, GYPC, PHAX, FAM169A, PPP1R16B, PRP4K, RPL36, RPL4, RPS29, RALGAPA1, ATP8A1, POFUT2, PRR5, RPS20, STAT4, RPS8, TENT5C, YWHAH, BUB3, GZMK, CD81, ALYREF, CEMIP2, RPL22, ZNF331, GZMM, CDC14A, RPL14, APOBEC3G, ARPC5L, RPS10, PLEKHF1, LAG3, RPS16, PARP15, FNBP1, DUSP11, FAU, RPL29, H1-4, CREM, RPS9, MED10, RFTN1, SH2D1A, PSMB9, RGS10, RACK1, SERTAD1, SPCS2, FRS2, HSPE1, PIM3, RPL35A, AKNA, CTPS1, KLRK1, RUNX3, SYTL3, PTPN7, RRAS2, CASP3, SEPTIN7, ERVK3-1, POLR2K, HOPX, RPL11, CALM1, RPS3A, USP11, CD3D, RPL37, ARL4C, TNFAIP3, FAM177A1, RPS15A, NDFIP1, PRKCH, SYNE1, ZBTB1, NSA2, ZNF428, MVD, STAT3, STRN3, IL21R, CD8B, RPL10, KLRG1, MRPL10, LDHA, A2M, SURF4, MXRA7, MYL12A, PIK3R1, PTPN4, RPL13A, HERC3, HMGN2, RPL15, CD99, RPS27A, RPL19, CD247, CNBD2, SMCHD1, NKG7, PPP2R5C, PPP2R2B, UBB, NFATC2, GNLY, RPL36A, ANK3, PGRMC2, FBXO32, DERL2, SLC38A1, RPS21, PPP3CC, APMAP, RPS12, MTFP1, PCED1B, GZMH, ZBP1, TUBA4A, PTS, PTPN2, SAMD3, IKZF1, RPS6, GUK1, RPS5, RBM8A, SIDT1, SYAP1, SNU13, METRNL, RPL13, ZAP70, NUCB2, IKZF3, METRN, ABHD17A, SRSF7, CD3E, CXCR4, TSPYL2, GRAP2, RNF115, CD8A, BTF3, VAV3, RPL34, IDI1, JMJD6, SRSF2, H1-10, KLRF1, ZNF22, RPL26, FKBP11, P2RY8, SERINC5, CARD11, RNF19A, PTPN22, SYNGR1, RPS23, PRKX, RPL18, NPM1, SLA2, ZBTB38, PDE8A, EIF1, RNF125, STK17A, CD3G, CXCR3, FGFBP2, CALR, RPS28, OTULIN, POMP, SSBP4, RPS13, MT-CO3, GALNT11, CCL5, SNRPB, HLA-C, FYN, CCSER2, MCOLN2, RPL30, BRD7, RBM38, RPLP2, CDK17, SERTAD3, RPL12, RPS7, CHST12, PUF60, CST7, MT2A, NCALD, MRPL47, IL2RG, SH2D2A, TFDP2, SRRT, RPL38, PRKACB, SIRT2, THEMIS, RPL21, IL32, RPL5, SPON2, WHRN, IFITM1, SYTL2, DIP2A, F2R, PTMS, RNF7, B3GNT2, ABCB1, GGA2, MCTP2, RPLP1, TGFBR3, BZW1, RPS15, SUMO1, SYNE2, RAPGEF6, PYHIN1, TLE5, OPTN, ISCA1, KLRD1, RCN2, RPL41, DDX24, ABHD14A, TBPL1, DUSP2, MYBL1, RPL10A, COL6A2, TSEN54, NCR3, CMC1, ARIH2, RPS14, PAXX, CBLB, CORO1A, YES1, SLFN12L, PTTG1, C1orf21, SELENOK, ARHGDIB, UBE2S, CEBPZ, TGFBR2, KLRC4, RPS18, PZP, TNF, CD96, SMAD7, RPL31

Column: mmc4.xlsx-Sheet1-Significantly_upregulated_Genes_in_each_cell_label_based_on_unthresholded_ADT_data
Genes (58): RPSA, LEF1, BEX4, CD40LG, CSGALNACT1, MZT2A, RPS9, GIMAP5, SGTB, SH3YL1, MZT2B, RPL4, COX7C, ICOS, TCF7, RPL3, GIMAP7, TESPA1, RPS11, TXK, MTRFR, CD28, TBC1D4, SERINC5, MIF, CCR7, ZFP36, RCAN3, TRAT1, RPS25, EEF1A1, RPS4X, FLT3LG, CAMK4, FCMR, ATG2A, THEM4, FAAH2, EIF3H, GRINA, H1-3, ANP32B, STMN3, NOSIP, RPL17, MAL, PLEKHA2, TLE5, IL7R, BEX2, PLSCR3, EPHX2, CMTM8, MLLT3, CD2, CFAP36, LEPROTL1, TOMM7

Column: mmc4.xlsx-Sheet1-Unnamed_1
Genes (106): RPL5, KLRG1, SSBP4, CD81, LAG3, PRKX, FAU, RPS10, RPS28, CST7, UBB, APOBEC3G, RPL30, RPL13, RPS23, RPL10A, SEPTIN7, SAMD3, CD8B, PRF1, FOS, RPL39, RPS11, FGFBP2, PRKCH, GZMM, SYNGR1, RPL7A, CD8A, RPLP2, RPS15A, F2R, RPS18, RPL34, A2M, KLRK1, APMAP, RPS9, RPL36A, C1orf21, ABHD17A, CD3D, NKG7, GZMK, RPL21, PYHIN1, YES1, ARL4C, RPL22, RPL12, DUSP2, MCTP2, WHRN, METRN, PPP1R16B, RPS8, IL2RG, AQP3, RPS24, RPL31, NSA2, MATK, CD96, RPL35A, BZW1, RPS21, RPL38, SYTL3, RPL32, EEF1B2, ARPC5L, RPL37, MED10, RPL18, CD7, PTMS, PPP2R5C, STAT4, NCALD, TTC38, RPS27A, KLRC4, RPL11, RPL41, RPL26, CXCR4, POMP, KLRF1, ATP8A1, OTULIN, RPL29, RPS14, CEMIP2, SLA2, HLA-C, RACK1, KLRD1, MYO6, SPON2, LITAF, CD3G, TSEN54, RPS3A, RPL14, RPS13, RUNX3

Column: mmc4.xlsx-Sheet1-Unnamed_2
Genes (1524): MLXIP, BACH1, TOLLIP, UBE2E3, MAP4K3, RC3H1, MSH3, SEC14L1, ASH1L, MAP3K14, DCAF1, SRGAP2, ARF3, CKLF, YAF2, TMEM176A, NAAA, FLII, B4GALT5, EPG5, ITGAM, RAB3GAP1, MNDA, ARRB2, KIAA0232, MLX, UBAP1, SH2D3C, NBPF14, HBP1, SIPA1L1, VSIR, GASK1B, KCTD12, CAMK2D, MOB3B, CCDC12, UBE2L6, KDM1B, DUSP6, ARHGAP27, TLR2, MYADM, CAMKK1, CLEC4A, JAK2, KIF13A, SMCO4, EIF4G3, DOP1B, KDM4C, GOLGB1, HCCS, ARID3A, MAN2A1, NIPBL, NR4A1, ANKRD28, PLAGL1, TNFRSF1A, NCLN, PTPRJ, NOCT, LMO2, UBE3A, FERMT3, LAMTOR4, TRPS1, MAP2K1, FEZ2, RBP7, NOP10, SERPINB6, ZFYVE16, CLIP1, ARIH1, EMC3, FAM13B, SEPTIN2, RHOT1, PNKD, PRRC2B, RNASE6, PSEN1, RBM6, YIPF4, CCDC47, DHX15, CD163, ZNF236, P2RX4, IFNGR1, ELF4, ARID1A, CAMK1, GADD45B, YBX1, LPAR1, IGF2BP2, PFDN5, WASF2, HADHB, MARCHF6, PCGF3, RAB32, ASGR2, ATP5MJ, SERTAD2, FAM120A, EEIG2, PPFIA1, LILRA2, OAZ2, AFF4, PLD3, UBXN7, MIDN, CHKA, MAP1LC3B2, CHMP1B, ERC1, CCPG1, ATP11B, RHOA, NAIP, ACTR3, TMEM258, MGST2, UTRN, PHIP, RNF11, SFMBT2, STK3, ESRRA, FLOT1, PPP2R5A, ZNF148, DOCK4, ATP2B1, MAP1S, VEGFA, CEP350, RGS2, PDPK1, TFEC, VCL, VPS41, MTMR10, SNTB1, P4HB, RAB1A, GNB5, PUM2, FLVCR2, NFIL3, SPATS2, NT5C2, QSOX1, ABHD3, VCAN, PLAUR, CAPNS1, FAM168A, SPECC1L, STK40, MSL2, FMN1, UBE2R2, PER2, CYB5R4, EIF2S3, KCMF1, PRCC, KIF1B, RDX, UNC93B1, FAM20B, BCKDK, SEC63, MARCHF7, CXCL2, PREX1, SP100, CMTM6, CSF2RA, RAB10, TBC1D12, ARHGAP24, SBNO1, PPP1CA, RAB20, ACADVL, PIK3CB, SREBF2, IFT20, MKNK2, IL10RA, MKLN1, CPVL, RGS12, RAB21, SCRN1, OGFR, PARVG, GRK6, EIF2AK2, AP2S1, CPEB3, SSR1, DOCK11, KCNQ1, RHBDF2, ITPR2, ZBTB7B, TPP1, CTSA, PPP3CA, CAPG, HEXB, RIPK1, TNFSF13B, FNDC3B, SEC24D, KYNU, ANXA2, SETX, PLA2G6, CD86, STX10, TALDO1, TBC1D22A, NFE2L2, CCDC69, TUBB, TBC1D5, FUT4, KAT6A, WAC, RTF2, UBE2W, RGS19, MAP3K8, SH3BP2, ZFAND5, ZDHHC7, CAMKK2, RNPEPL1, FBXL20, GORASP1, PYCARD, CREBBP, P2RY2, GAS7, KCNN4, C1orf162, CRK, PHACTR4, COTL1, BBX, STAB1, CARD19, CYRIB, KLHL24, TLR1, ATP6V1F, GIGYF2, ANKDD1A, OAF, RNASET2, PDE4B, INPP5D, SULT1A1, ARHGEF2, TBC1D9, NINJ1, ORAI3, SETD5, HNRNPD, PIKFYVE, ETF1, PXK, SAMD8, GAA, MS4A6A, CARS2, TMT1A, ARHGEF40, VSTM1, MYL6, ITPRIP, APLP2, SOD2, DDX17, RPRD1B, PID1, FBXO34, OXR1, HELZ, AVL9, HDLBP, CD1D, NR4A2, PTBP3, TENT2, ATP5MC2, ADGRE2, TPM4, RBPJ, SCPEP1, GZF1, NRF1, PRDX5, TIMP1, DNMBP, PPP2CA, RPS26, USP24, AHCYL2, PRKACA, NQO2, PDLIM5, AQP9, MYO5A, NUFIP2, RFX2, TSPAN4, AP2A1, MED13, STAG1, DOCK2, CHP1, CBL, CTSH, TRIP12, DOT1L, TBC1D8, PTPN6, DAP, APP, PABPC1, UBL3, NUP214, FRMD4B, SLC71A2, REEP5, ADD1, NDUFA11, MTDH, OAZ1, LRRK2, DOCK8, DBI, TMCC3, NID1, SPEN, AHR, KPNA6, HPCAL1, POU2F1, ZFP91, DAGLB, CDYL, HDAC2, FAM91A1, UBA52, FPR1, SPPL3, FRS2, CLTA, SETD2, ZNF124, COX6B1, ABR, SHTN1, WDFY3, TRIM38, ZNF292, HECA, COMT, TUBB4B, ZNF516, RNF141, SLC36A4, EWSR1, CWC25, SNX2, GALNT3, GLIPR1, PLCB2, TNPO3, RAP1A, TMEM170B, ANAPC11, IER5L, MAP3K7CL, IL15RA, SMURF2, KIF13B, LST1, MARK3, ACAP2, PDXK, KIDINS220, FGD3, GRHPR, DDX3X, F13A1, SLA, TMEM65, MICOS10, SLC25A24, TMED7, SLC25A6, RUNX1, ATOX1, SIRPA, SMIM35, TASL, RAP1B, HSPBAP1, ARHGAP17, RASSF4, LAMTOR1, MACF1, TCIRG1, DSTYK, PTGER2, ARRDC4, UBA1, MYH9, GNG5, ACBD3, RCOR1, ICAM1, NFKB2, CRTAP, RASSF3, SLC9A8, EEF2, FCHO1, TRIM8, ABHD2, RAB27A, RP2, TGOLN2, IL31RA, RAPGEF2, XRN2, WNK1, PTK2B, OSGIN2, ATP1B3, PCBP1, NFKBID, ITGAL, TGFBR1, SQOR, VPS4B, HPSE, DOK3, UPK3A, BIRC6, CSTA, LRG1, CLIC1, LYPLA1, DHX34, CLEC10A, TLR4, CEBPD, LIN7A, CCDC122, PLCG2, CDKN1A, MTMR14, SRGAP2B, NUP153, EP300, DDT, UQCR11, RAPGEF1, UBE2E2, BLOC1S1, HIPK1, MGRN1, SLC9A1, SLC49A4, SKAP2, ACVR1B, ARPC1B, VASP, ATG16L2, SKIL, RALB, SLC27A1, FAR2, WDR81, KDM2A, MOB1B, IER5, PPP1R9B, STAT5A, ATP5F1B, TCERG1, BCOR, LPGAT1, PNPLA8, PYGL, BAZ2A, USP8, TWF2, MAPK6, SP3, LRRC8B, EAF1, MARCHF1, PHKB, CYC1, UBE2Z, TP53BP2, CDH23, PRMT2IP, COPS9, MOB3A, PILRA, MTSS1, IL13RA1, CALCOCO2, GNAI2, SSH1, NCOA6, TYROBP, SSH2, SP140L, IRAK1, MACROH2A1, RASSF5, TBK1, SOAT1, SIGLEC5, TICAM1, HNMT, PPP1R18, RELB, AP3B1, THOC2, RHOB, LYST, SLC38A12, RNPEP, FFAR2, NCF1, STARD3NL, PLSCR1, CYTH4, SHOC2, KDELR1, CNOT2, USP12, NPTN, NCEH1, ADAP2, NME2, PATL1, KSR1, PPM1F, RRBP1, HLA-DQA1, PRKCE, TLN1, FBXL5, FUBP3, EHBP1L1, TESC, TNRC18, AIF1, LILRB3, ZBTB43, C5AR1, SNX10, RXRA, ARL8A, RAB11FIP4, SYNGR2, GABARAPL1, MBOAT2, ZNF592, IGSF6, HDGF, TASOR2, CNPY3, IFI30, YBX3, DERA, ANTXR2, TYK2, JARID2, HK3, KANSL3, CALM2, SERP1, TAB2, TLE3, SORT1, XYLT1, GGNBP2, C12orf57, EZH2, CAB39, ST8SIA4, INPPL1, NAA38, SAP130, CALHM6, IQGAP1, CD68, DDX3Y, PI4K2A, ARHGDIA, CYBA, DIAPH1, PTEN, CTNNA1, KLF13, ACSS2, NOTCH1, ZFC3H1, GNPTAB, HIP1, CYP27A1, EHMT1, LAPTM5, APC, DNAJC5, GUSB, ZNF106, TNFAIP2, FLI1, MANBA, SENP6, ZC3H12C, WDR45B, ERP44, TM6SF1, SH3GL1, RAC1, ZYX, ADISSP, ZNF687, OPA1, ADGRE5, SLCO3A1, TET3, LAT2, LATS2, PPP2R2A, GAPVD1, CDKN1C, PFKFB4, LY96, HLA-DMA, H1-0, MARCKSL1, MTRFR, PPP2R3C, EVI5, GRINA, ATF2, ZNF385A, WWP2, RNF103, SND1, HK2, GBF1, S100Z, ENG, NFE2, AGAP3, ITGA5, SFT2D1, CCDC112, GCA, CTSZ, ALDH1A2, ZNF706, LRRK1, REPIN1, FCGR2A, CAPN2, ID2, FBXO42, BCAS3, PLBD1, IQCN, PARL, NFIC, SECTM1, STXBP2, SUPT6H, MRRF, PSME2, CDC37, AP1S2, DEK, MSN, GLYR1, ITFG1, ATF6, BNIP3L, RAB2A, GNA12, FOXN2, IL3RA, PSMB10, CAST, GLRX, VAMP3, LRRFIP1, CPSF7, PHC2, BRD4, TNIP1, CDKN2D, PKM, BASP1, CDA, GNB4, JDP2, OSBPL9, ZBTB18, PABPC4, ATP5F1D, M6PR, MAP2K3, ANKHD1, PAK1, PXN, EHD4, TMEM205, SMIM14, CERT1, ETS2, BRK1, CUL3, TUBGCP2, MTPN, CPPED1, LRPPRC, PPTC7, TNFAIP6, EMP3, RHOG, AZIN1, STT3B, ATF4, HMOX1, MCTP1, MAFG, EVI2A, SIRPB1, PBRM1, CTSB, CSTB, TNFRSF1B, ZZEF1, NDUFB2, SMG7, SERF2, CHD1, MYCBP2, NR3C1, CASP1, E2F3, MTMR6, TMEM123, TMEM154, LUC7L2, UTY, ACSL5, PLXND1, PPP2R5E, REPS1, NECTIN2, PRKD3, NXPE3, TLNRD1, ZFP36, SLC3A2, SAT2, SGK3, PI4KA, ZNF143, BCL6, RTN1, CLIP2, C19orf38, OFD1, METTL9, CCDC88A, CTBP2, IST1, GPATCH8, CLEC12A, PIGA, TRAPPC10, MNT, RHOBTB1, CD93, ERBIN, KLHL5, CERS6, PLA2G4A, NUP58, C2CD5, PPP4R3A, IFRD1, TPI1, KLHL2, USP6NL, ANKRD17, NOD2, SH2B2, PECAM1, PBX3, SLC25A13, RYBP, FLNA, ZNF652, TNS3, SCFD1, ZDHHC20, DAPK1, TMEM131L, SRC, TPCN2, GPN2, MARK2, TAF10, RNF135, RAF1, KCNE1, IRGQ, CREG1, GATAD2B, BCL2L11, BLVRA, NDUFA13, LPP, NAMPT, ZNF710, EIF3A, PARVB, R3HCC1L, LARP4B, PLEKHO2, PGLS, SMURF1, TNK2, PPP1R15B, INAFM2, MTMR3, YWHAZ, FBP1, AP1G1, PPARD, STX5, CEBPB, RAB12, RAB5C, KLF7, LRRFIP2, DNAJC15, FMNL1, LDLRAD4, PRRG4, RNASEK, PLXNB2, BIRC2, PSAP, ATP5F1E, CKAP4, XBP1, FRY, A1BG, MAN2B1, SELENOH, EVI2B, MEGF9, HS2ST1, CBX6, MYO15B, TMEM165, MYO1G, RUFY3, IGFBP7, ASAP1, IL10RB, UBE2K, HERC1, IRF5, AKIRIN2, CPEB4, SF3B5, STIM1, DUSP3, ATF3, FCER1G, ACER3, RIOK3, LY86, ADAM10, ARHGEF10L, FLT1, FOXK2, ARL8B, TXNRD1, FGD4, SNX3, PLEC, SPTLC2, LASP1, PRNP, SFT2D2, TIMP2, PTPRE, INO80, CDK5RAP1, RASGRP4, DSE, ITPK1, PPIF, PDZD8, SEPTIN9, KCNE3, LILRB1, MARCHF2, PGD, LAMP2, ITSN2, GIT2, SEC24B, ROCK1, MCL1, ITCH, PRAM1, NDUFB1, TRAK1, SH3GLB1, ERF, KPNA1, BRAP, PRELID1, CSF1R, RREB1, NADK, MAK, ANPEP, ARSG, CLASP1, UBE2D1, KIAA0930, SLC11A1, GNS, BLVRB, PDGFC, ENSA, TNNI2, PPP1CB, NEMF, ESYT2, UBE2E1, LPCAT2, ARRB1, NAA25, PHTF2, USP3, ADAM15, NAGA, ZCWPW2, CD300E, TXNDC17, SNX18, SSBP2, ALCAM, RNF181, HNRNPK, SLC22A15, DNAAF9, ARHGAP4, YTHDF3, SPI1, CLEC7A, ID1, VASH1, LGALS1, HLA-DPA1, TIPARP, NDE1, GALNT1, TUBA1B, SWAP70, SH3KBP1, DAZAP2, KDM7A, TCN2, P2RX1, NOTCH2, CREB1, CAPZB, GSN, LILRA5, SZRD1, YWHAG, SH3BGRL3, DENND3, RIPK2, MBTD1, MAFB, IL1RN, NIPSNAP2, OS9, KPNA4, SMARCD3, KDM4B, NHERF1, SEMA4D, LGALS9, ZDHHC1, UBE2N, ZBTB7A, HNRNPF, FGR, LIMD1, PCNX1, RASGEF1B, MAML3, CFL1, LCP1, GSR, SPAST, SMIM3, CDC42EP3, BLTP3B, PARP14, TPRA1, CYP1B1, YPEL2, EFR3A, CDV3, GRN, LFNG, LILRB2, BRI3, SLC36A1, RALGAPA2, ELL, SQSTM1, GSTP1, VPS26C, RMND5A, AGFG1, LRP1, AGTPBP1, TRAF3, FHIT, ADAR, PIWIL4, MARCKS, HIF1A, BTAF1, ATXN3, ABL2, PLEKHG2, CD55, EVA1B, BCLAF1, TTL, SH3BGRL, MCRIP2, TBXAS1, FYTTD1, CD4, CEBPA, CORO1C, WASHC4, FNIP2, STAG2, SLC22A4, EIF4H, PSMB3, MGAT1, BCL11A, NR2C2, SCIMP, PRPF3, LCP2, VPS53, ADCY7, AP3S1, RCOR3, NAGK, P2RY13, SLC16A5, GLIPR2, TM9SF4, GPAT4, VAV3, ATAD2B, COPE, HLA-DMB, KLC1, CXCL8, HLA-DRB5, AP2A2, PLD1, SCAF11, ADA2, MRTFA, SRPK2, TRIQK, PLAGL2, HIVEP1, ZNF787, SH2B3, COX5A, UBE2H, GATAD2A, PPM1L, TMED5, GK, VMA21, ATP6V0D1, GAS2L3, RNF111, RLF, NFATC3, IRAK3, PRLR, ZNF487, GTF2I, MAPKAPK3, DYRK1A, TFEB, LPXN, ARHGAP31, SLC66A2, TAF2, RABGAP1, CHFR, TMEM219, CAPZA2, DIP2B, UPP1, CYSTM1, IRF8, PUM1, HK1, DRAM1, NABP1, SLC23A2, MYOF, UBAC2, PLIN3, TCF25, PPM1A, WASL, LILRB4, AP2M1, MBD2, TMCC1, ATP5ME, TRMT1, ROGDI, RPS6KA3, LDLR, CROCC, GNB2, ARHGAP21, ATOSB, H3-3A, IFNAR2, RNH1, TM9SF2, FUOM, CIMAP1B, LTA4H, STX18, PHF20, PHLPP1, VAPA, LRCH4, DPP8, DSC2, HOOK3, RAP1GAP2, LIPA, MAP7D1, ARSB, ZNF267, WAPL, PLEKHM3, SPART, EPB41L3, COX8A, RRP12, NAPRT, GSTO1, ERGIC1, TMEM131, RBM5, LACTB, ARPC3, POLR2L, PIAS1, PPCDC, RARA, AKAP8, KLF11, SEMA4A, TRIOBP, EIF2AK3, STRADA, ATP2A2, SLK, LRRC8C, IL1RAP, USP32, ATL3, SLC12A6, WDR11, ARMH3, NIBAN2, NAPA, RPN1, NRGN, TMEM176B, MGST1, ECPAS, ARSI, NCF4, ATP5MF, NBN, PDIA3, PTAFR, ZC3H7A, AGTRAP, HM13, SERINC3, RGS18, TJAP1, OSBPL11, SMG1, BRD3, ARL5B, SRSF4, NDUFS4, KCNAB2, HIGD2A, DST, MED13L, WDR1, ZNF804A, DNAJB12, IPMK, FGL2, KLHDC10, ANKRD13D, DPYSL2, CTSD, HADHA, ANO6, FOXO1, HTT, PTP4A2, PLP2, SLC24A4, NCOA4, FAM20C, ANP32A, RHOQ, GNB1, CLN3, BCAP31, RB1, CCDC18, CPT1A, CAP1, WDFY4, KCTD20, UQCRC1, GPR35, SLC8A1, TMEM33, MPEG1, PIGX, CMTM4, SULF2, NSD1, SYNCRIP, SFPQ, MIDEAS, SNX27, RNF166, LEPROT, HMGA1, IL6R, HNRNPC, ARID2, ATG7, PICALM, BCL3, ARF4, ABHD5, SLC25A37, CLEC4D, CARD16, ARAP1, NCOR1, TGFBI, NCF2, NSRP1, RTN3, YTHDF2, MBNL1, PHAF1, CLK3, PTTG1IP, ALDH3B1, LPCAT1, NANOS3, MS4A4E, MCU, HECTD4, ALDH2, NR1D2, RAB11FIP1, MFSD1, TMSB4X, PTPN18, CSF2RB, MTHFR, USP48, ARHGAP30, BTBD19, OSBPL3, GLTP, EPN1, ZNHIT1, NDRG1, TMEM164, ARPC2, MS4A7, PNRC2, EIF5, GNAI3, VAMP8, CSK, HHEX, PLEKHB2, ADPGK, JAML, SYMPK, UBL5, SLMAP, AP5B1, SAMD4B, CEP170, CCR1, CYB561A3, CREB5, VIM, PCCA, EGR1, UBE2D3, SREK1, CACUL1, TRIM33, GPD2, EIF4EBP1, TLK2, PIK3AP1, ZBTB21, RPGR, SVIL, NCOA2, YY1AP1, CLTC, STX7, TTYH3, CCDC200, ITGAX, EIF4A1, CYLD, RIN2, TRAPPC5, SCYL2, SLC15A3, OGFRL1, RASSF2, EIF4G2, KPNA3, MAP4K4, LAMTOR2, FKBP1A, PAFAH1B1, USP9X, GNAQ, RBBP8, CCDC88B, CSNK1A1, CLINT1, GABARAP, YY1, KIAA0513, SNX30, PGS1, RELT, BST1, CFLAR, C3orf62, ANXA5, RPS6KA5, FCGR1A, USF2, KLF4, LANCL2, VIPR1, GRK2, DDX54, UBAC1, ASGR1, MOB1A, STAT2, SH3PXD2B, SLC43A2, SLC7A7, PPT1, EIF4E2, KDM6A, NPC2, DRC8, CD302, SLC39A11, SGMS2, CXXC5, ENO1, ATP6V1A, DOCK5, FCAR, IL15, BMP2K, STK24, FTL, ZCCHC24, EXT1, IRAG2, RB1CC1, AP3S2, EFTUD2, RNGTT, BMF, SP1, AP1B1, KLHL15, CORO1A, RAB31, CHMP4B, TENT5A, KLF10, ASAH1, FAM241A, NFKBIZ, EPC2, RRAS, SUSD6, RNF24, TOM1, SLC16A6, GPX4, PDLIM7, PCMTD1, ZEB2, ERCC1, BTG2, FAR1, RUSC2, SLC44A1, SGPL1, WDR83OS, GLT1D1, SGMS1, ATP8B4, TBC1D1, CANX, SEC31A, THEMIS2, PPM1D, DDHD1, ZNF467, TPD52L2, RIT1, AGO1, SNN, ATP6V0A1, CCNY, FCGRT, MAU2, CD63, TAGLN2, PRKCD, MALT1, TNFSF13, SYPL1, NICOL1, PPP4R1, ETV6, CSGALNACT2, DCP1A, NRDC, KANSL1, IMPDH1, SLC31A2, STX12, LRRC25

Column: mmc4.xlsx-Sheet1-Unnamed_3
Genes (596): GIT2, FBXO34, WDFY2, IL1B, EVI2A, ARFGEF2, MACROH2A1, TUT7, CRIP1, IFNGR2, VSIR, TGFB1, FTH1, AGFG1, INPP5D, PIK3CD, MYO1G, CHD9, EHBP1L1, VMP1, CTNNB1, BACH1, SHLD2, PIK3CG, MAP3K3, MYO1F, ITSN2, ASH1L, ZNF644, RFFL, MT-ND2, RRBP1, ACTB, GBF1, RAB7A, HLA-DQB1, TAOK1, SNX10, CYTH1, CELF1, MSN, MYL6, MARK2, SGK3, SAT1, APLP2, CDC42SE2, IL32, MAN2B1, RNF19B, ECE1, ICAM1, KCMF1, ROCK1, CD53, BNIP3L, ACTR3, PPP6R3, HLA-DRB1, PECAM1, SPTLC2, BCL2A1, CD36, PLXNC1, OSBPL11, RAB11FIP1, ADGRE2, PKN2, FOXO3, ABHD2, DUSP1, RABGEF1, HEXB, MANBA, ELF2, ADAM17, POU2F2, SLC31A2, EMILIN2, MAP3K5, STK10, EHD1, CSNK1A1, HOOK3, UBE2D3, SPPL3, CEBPD, LDLR, S100A12, IL10RA, IRAK3, BTAF1, FCN1, FCER1G, CTSB, CLIP1, ATP1A1, GNB1, PRKCB, ATP11A, TSPO, NT5C2, UBR4, TSC22D2, NINJ1, MRTFA, PKM, COP1, PSTPIP2, ARRB1, BNIP2, AOAH, TET2, NFAT5, PPP2R2A, CMIP, S100A9, ATP6V0B, LRMDA, ZFHX3, CDKN1A, PHF21A, ACAP2, P2RX4, SH3GLB1, AP3S2, EEF2, MTDH, FKBP5, KCNAB2, FBXW7, MNDA, S100A6, PHACTR1, MARK3, JARID2, PDE4B, SLC6A6, KDM3B, LRRFIP2, GNG2, SH3BP2, LYST, ZNF652, ERC1, S100A10, RAP1GAP2, IER3, SH3BGRL, OAZ2, TALDO1, DSE, PHIP, KIF13A, GRN, CMTM6, ZBTB7A, DIAPH1, WARS1, XBP1, ADGRE5, NCOA4, PFKFB3, KLHL18, CEP170, LRRFIP1, GNB2, MAN1A1, RREB1, AFF4, MOB3A, ANKHD1, NFKBIA, RELB, SERF2, ACSL5, ZNF106, HIPK2, B4GALT5, MT-CO1, DOCK2, ATP6V1F, CPNE8, CFP, E2F3, PLEKHM2, TKT, PAN3, NFKB1, YTHDF3, LPP, DISC1, PDLIM5, CNPY3, CLIC4, PLCB1, R3HCC1L, ADA2, PIK3R5, RASGEF1B, STK38L, TIMP2, ANXA5, SBF2, ERBIN, FBXL5, CHST11, ARIH1, DENND3, SESTD1, RNASET2, CRK, FOSB, ZDHHC7, RBM47, ITM2B, MAP4K4, RERE, NCF2, SREK1, BIN3, SORL1, HDAC4, CLINT1, FNIP1, MTMR6, ARPC1B, PACSIN2, NCOA3, HNRNPC, PLAUR, ARL15, IER5, KDM6A, GSTP1, CD74, RICTOR, MAPK6, FERMT3, SH2B3, NOTCH2, ZSWIM6, FGR, LATS2, RIPK2, ARPC3, H3-3A, FOXO1, ST3GAL1, IQGAP1, ATF6, ATP6V0C, CAPZA1, IPMK, NFKBIZ, ADD1, TAOK3, MT-ND1, MGAT1, RHOQ, CYBB, OSBPL8, NLRP3, TPM4, WDR74, NPEPPS, LIMS1, ANKRD17, CTSZ, AKAP13, MICU1, MAML3, EVI2B, BRI3, CSNK1G1, THEMIS2, GNAQ, GLIPR1, RTN3, PLEC, ATG7, PLXDC2, PSAP, PPP3R1, DIP2B, ATP11B, KMT2E, PLCL2, ACTR2, CERT1, SLCO3A1, ARHGAP26, LYZ, CD58, HRH2, GAPVD1, PARVB, HTT, MEF2A, DPYD, CLEC7A, SEC11A, MAP3K1, TNFAIP2, GABARAP, UVRAG, KLF7, NUP214, SLC25A37, HCK, BCL6, STXBP2, CCL3, RIN3, MARCKS, SOD2, ELF1, TET3, GCH1, TACC1, ITCH, THRAP3, SOS2, RRP12, AFTPH, VCAN, BID, ARHGAP17, SNN, MAP3K2, TYMP, GAB2, CD83, SPG21, TMSB10, CYBA, MAFF, FMNL1, EP300, LARP4B, HERPUD1, DENND5A, SREBF2, CST3, TFG, UBE2J1, VAV1, CSK, CFD, NFKB2, PLEKHB2, DIAPH2, PJA2, ZFAND3, CUX1, ANKRD11, RILPL2, KDM6B, ARMH3, ERCC1, S100A4, ARID2, SAMHD1, GPCPD1, ITGB2, PLEKHO1, SUSD6, CCDC88A, S100A8, FLNA, NEDD9, RAB3GAP1, SRGN, RXRA, CYTH4, JAML, ACSL1, DYRK1A, RIT1, PPP1R15A, RNF130, WDFY3, OGFRL1, RELT, ATF3, AP1S2, GAPDH, GPR132, ZCWPW2, ZMIZ1, PTK2B, HLA-B, TEX14, JUN, TANK, CCDC69, VIM, RAC1, SPOPL, STIM1, TOM1, TBL1XR1, PRRC2B, NCF1, ATP2B1, CELF2, PLEK, CANX, ASAP1, LYN, ATP13A3, SPIDR, CLEC12A, FAM168B, PUM2, YBX3, AGO4, REL, PRKCE, MTMR3, SCO2, ADAM10, RTN4, DENND4A, ELOVL5, RNF149, IL17RA, ATP6V0D1, PLCG2, PCBP2, CSGALNACT2, ZFP36L1, TTC7A, KDM4B, AHNAK, SLMAP, TLE4, ABR, FKBP1A, UBR5, SPAG9, GATAD2B, DNAJC5, UBE2R2, LGALS3, GNAI2, LEPROT, FAR1, PYCARD, KLF6, C9orf72, BAZ1A, ANTXR2, NUMB, LRP1, ATP5F1E, SIPA1L1, SCLT1, PELI2, UBE2E1, AMFR, VAPA, MS4A6A, PTP4A2, BCL3, TOP1, CCNL1, SLC8A1, MAP3K20, SYK, PREX1, IL10RB, LIMK2, PTPN12, MAP2K3, TRAPPC5, RUFY3, SSH1, PTPRC, SOAT1, MYO5A, NCKAP1L, FAM120A, PELI1, MYO9B, DMXL2, SMAD3, PLP2, FLI1, TCF7L2, NFIL3, SNX29, IER2, MAPK14, ELL2, MX2, GPX4, QKI, IFFO2, USP9X, STAT1, RC3H1, CRTAP, RFX2, GRB2, SETX, KLHL2, ARAP1, ZYX, KMT2C, RAPGEF1, RASSF2, WDR26, SDCBP, TNPO3, SERPINA1, MYH9, STAG2, IQSEC1, LCOR, NCOR2, ATAD2B, SIK3, DGKD, RAB10, TXNDC11, DEK, SLC12A6, RAF1, VOPP1, MAPKAPK2, CHMP4B, TBL1X, CAPZA2, GATAD2A, CD44, ARID1A, EVI5, CXCL8, NIPBL, ELL, UIMC1, PTPRJ, CAB39, JMJD1C, CD3E, MXD1, KLF10, IRF2BP2, NRIP1, LACTB, GSTO1, CSF3R, GALNT2, GALNT7, AGTRAP, BLVRB, GLIPR2, IFI30, CHD2, CD14, CD302, CD55, PTEN, TRAK1, HIPK3, CPEB4, PRKAG2, PPP1CB, IGF2R, TRPS1, S100A11, ZFAND6, CYRIA, CPVL, YWHAZ, VASP, UBE2D1, CTSS, STX11, ABCA1, DENND1A, RAB31, CTSD, MCTP1, GRK3, TNF, SLC43A2, TAGAP, YWHAE, CD4, TRIM38, SMURF1, LAPTM5, TNFRSF1B, HLA-DRA
